Source: Rummagene, which extracts columns of genes from supplementary tables. Genes are given as human symbols even where the study used another organism, and not in the table's order.

Genes (71): ITGAX, CADM4, KIAA0753, ATR, MUC20, DCC, DPY19L2, RFPL4A, CREBBP, LGALS9B, NCOA3, RECK, CEP170B, REEP3, SULT1B1, LAMC3, ERO1B, ALPG, GOLGA3, MBTD1, BMP8B, SORL1, GOLGA6A, EVPLL, SLC38A2, METTL3, ADGRE5, HSPBP1, FAM86B2, NBPF10, RGPD4, CDK5RAP1, ALDH18A1, ADCY7, DNAH14, CSMD3, JAG1, NBPF1, RSPH10B, MKI67, GPSM1, NNT, DNAJB1, CD8B, L3MBTL3, REXO4, SFMBT1, GGCT, GALNT16, HMGCS2, NUTM1, LAMA2, CLEC18A, NBPF15, NTRK2, DBN1, ENTPD2, ACR, FCGBP, ARSG, SPATA31F1, UNC79, RAPGEF5, PTPRD, APOLD1, KRT24, LRRC37B, RIPK2, CYP4F8, ZNF266, ATXN2
Column: diagnostics-15-01542.nxml-Table_1-Unnamed_3

Paper: PMC12191824
